Source: Rummagene, which extracts columns of genes from supplementary tables. Genes are given as human symbols even where the study used another organism, and not in the table's order.

Genes (10): MMP1, MMP13, BIRC3, MMP2, MMP10, MMP9, MMP3, MCC, CASP3, BIRC2
Column: main.nxml--Catalog
Caption: the genes were ranked and the top 10 genes were filtered as hub genes (**Table 2**)  Top 10 hub genes ranked in cytoHubba for the potential targets of AESE against diabetesBetweennessCASP3PRKCDELANEMAPK8SIRT1LCKCTSDBIRC3BIRC2MMP7

Genes (9): MMP9, CASP8, MMP7, CASP7, MMP1, FPR2, BIRC3, BIRC2, MMP13
Column: main.nxml--Rank_methods_in_cytoHubba

Genes (10): F2, MMP7, SIRT1, CASP3, LCK, MAPK8, ELANE, BIRC2, PRKCD, HDAC2
Column: main.nxml--Unnamed_2

Genes (10): LCK, XIAP, BIRC3, CASP3, CASP8, ELANE, CASP7, MAPK8, BIRC2, PRKCD
Column: main.nxml--Unnamed_3

Genes (10): PRKCD, BIRC3, BIRC2, LCK, SIRT1, CTSD, MAPK8, MMP7, ELANE, CASP3
Column: main.nxml--Unnamed_4

Paper: PMC8424447
